Paper: PMC12326931
Gene lists read by software from the paper's tables and supplementary files (Rummagene). Names were converted to human gene symbols, whatever the organism studied; row order is not kept.

Column: FEBS-292-4057-s001.xlsx-Sheet1-Table_S2
Genes (651): EPS8, HNRNPF, BLZF1, H2BC21, RHOF, DDX47, PRC1, ZWILCH, TMEM123, H2BC18, SLC39A1, HMGN1, PSMD14, HOXC9, TXN, PPM1G, KIF18A, PERP, OVOL1, SHC1, HOXA2, RNF149, TTLL4, FGD6, BUB1B, DPP3, CARMIL1, U2SURP, VRK2, LRRC8A, UBAP2L, RMND5A, ACP1, KIF23, TGFA, HES1, ZNF146, APH1A, RHPN2, PARPBP, VEZT, CDCA4, MAP4K3, CCNB1, MMADHC, SACK1B, COMMD2, CAMSAP2, BARD1, NET1, AURKA, ZC3H11A, HOXA6, PIAS3, CAB39, HOXA3, TYW5, CENPK, UBE2C, KRT19, BIRC5, PSMC4, TCERG1, RUMY1, TPR, FANCD2, FDPS, QTRT2, AHNAK2, H3C3, PPP1R2, KRT74, METTL21A, GPRC5D, SNRPE, TRIM14, PAICS, DNAH3, DGKA, PTGES, OIP5, H2AC17, CCNI2, S100A10, S100P, SKA3, CEP55, SINHCAF, HSPE1, TOB1, MREG, SLC1A5, NCBP2, UTP25, ZNF274, HOXC11, UGT1A10, PALB2, DDIAS, PRSS22, UBE2K, ARL6IP6, IARS2, H3C10, OR1J1, KRT7, INO80D, FBXO28, RPEL1, DMBX1, GPRC5A, MRPL19, DLGAP5, MBOAT2, CPSF3, TMEM87A, PRKCI, NMI, MROH6, H3-3A, FERMT1, HOXA9, NCAPH, PSME3IP1, IWS1, MCM10, ARHGAP11A, NUCLEOLIN, HELLS, IQGAP3, CCDC138, IL1RN, SNRPD1, PTTG1IP, GSTP1, BRCA2, TBCE, SIM2, PPP3R1, UBE2T, H2AC11, SHCBP1, NDUFS1, UBA6, CSTB, TP53BP2, H2AC18, UCHL5, PPIG, TMEM41A, MFSD2B, DKK1, WDFY1, CA13, ESCO1, PRAC2, HDGF, ATG12, FXYD5, ORC4, PNPT1, GART, DARS1, TIMM17A, CDK2, KRT3, PADI3, MCM2, COQ10B, SPAG1, MARCHF7, NIF3L1, BORA, CBX3, YY1, BRIP1, TRIM59, CDC6, MAIP1, ZWINT, KRT17, PA2G4, CNOT11, GRHL1, SPATS2L, DNAJA2, HCAR1, MCM6, S100A16, FANCA, ORC2, RAB5A, ZNF143, HOXC10, TMOD3, OLA1, TPM3, GJB6, LHX1, CGB7, SSB, GALNT5, UBE2E3, RPE, SKAP2, PCLAF, KATNBL1, ZNF207, SQLE, SGO1, EPHA2, RAET1L, IL1RAP, BLM, NUF2, PTGS2, GJB3, FLAD1, CELSR1, OSBPL10, KLK10, UBXN2A, RAB25, KCNK1, EIF2AK2, TBL1XR1, EVPL, LDLR, POGK, IGF2BP3, VPS26A, CIP2A, HROB, TAF1B, RAD51AP1, FASTKD2, DLX4, KIF18B, BZW2, SULT1C2, STK24, RND3, AHCTF1, PAK2, TET3, COX6B2, ACBD3, KDM5B, RAB10, ITPR3, OR2B6, H4C8, PSMD5, CCNB2, HOXB9, RGS20, HSF2BP, CAST, RNF2, LGALS3, KDM3A, STK3, PADI1, CLIC1, GPN1, ULBP2, KARS1, CHML, YOD1, DESI2, DAP3, NEK7, JUP, RBM34, CKS1B, E2F7, SLC71A2, MRRF, SACK1A, ZC3H15, PCDHB9, DUOX1, ANLN, PRR11, HK2, NUFIP2, H2BC6, H2BC15, HSPD1, IAH1, MARS2, H1-0, NOL10, CASP8, CDC73, ULBP3, MLKL, NUP93, FOXL2NB, CYB5B, DTL, KNL1, MIX23, MDFI, NUP107, TFAP2A, RPTN, H1-3, MEAK7, PNPLA3, NUP37, GATA3, GINS1, H2AC6, POLR2D, NFE2L3, TUFT1, PRPF40A, TANK, DBF4, PDCD10, ALPP, KRT78, A2ML1, RUMY4, SUMO1, SAPCD2, PRRC2C, ANXA2, HOXA13, NECTIN4, LRP8, SLC39A10, TROAP, RRP15, PPP1R1C, CTDSPL2, ARPC5, TMEM40, KRAS, KIF20A, KIF20B, OR1J2, EIF3J, XPO1, MALL, DUSP11, SF3B6, ADSS2, CDC42SE1, ATP5MC3, H2BC7, STX6, ILF2, ACSL3, CHAC2, ASPM, STAMBP, RUMY2, BARHL2, CDC45, ESPL1, NAB1, RTKN2, SPTLC1, DLAT, EXO1, SMG7, C1QTNF12, HOXC8, EZR, TPX2, CCT3, PSMD12, PARD6B, LANCL3, SLC44A1, CAPZA1, FOXD1, DNAJC10, LYPLA1, SRPK1, BUB1, SP100, TIMM50, ANP32E, SLC35F5, CYP2W1, DNMT3A, GJB5, DNA2, TTK, JAG1, ABHD17C, RCC2, SP3, MUC16, GALNT3, H2BC17, XRCC2, AMMECR1L, POLQ, SF3B1, S100A11, HJURP, UCK2, EFNB2, DHX15, FEZF1, OXR1, STK31, ULBP1, SRMS, RBM8A, SLC35F2, UTP4, SP6, AP1S3, GORASP2, NOP58, STK26, ISG20L2, WDR12, CIAPIN1, HOXC13, WDR43, NIP7, MCM4, PDE6A, COPS2, H2BC12, CORO2A, LIF, ZNF267, CRYBG2, NDFIP2, FOXC1, CENPL, SRP9, PTMA, STYK1, CDC20, KPNA2, LEMD1, HMGA2, CTTN, PLK1, F11R, IGF2BP1, TMEM182, KIFC1, C4BPB, NCKAP1, RHBDL2, YIPF4, SLK, GAL3ST2, TICRR, LIN9, RCC1, TLK1, RPL36A, MAPK6, EXPH5, TXNDC9, PDK1, GTF3C2, NPAS2, RAD51, CWC22, SCEL, IDH1, ECT2, KIF4A, SMNDC1, CACYBP, H1-2, GPATCH2, ACTR3, HMGA1, FOXM1, AUNIP, NEMP2, SLC2A1, AGFG1, TSN, TANC1, ENDOD1, OSBPL3, AGPS, PTBP3, LRRC57, H2BC4, RAP2C, HOXA11, TMC7, NCAPG, IBSP, METTL8, VPS35, FANCI, KRT79, EIF6, PIGA, NEK2, ALDH3B1, SP140L, RO60, UHRF1, LAMB3, CKAP2L, CPOX, RIOK3, DDX18, WDR75, PCBP1, JRKL, PIP5K1A, H2BC5, ZDHHC5, MSL3B, SLC5A6, PEX13, B3GNT2, VMP1, SMC4, PNO1, MAL2, FRMD5, OAS1, INAVA, BRIX1, LPCAT2, INPP4B, PPARG, OGFOD1, MSMO1, MITD1, SIX1, ADAR, KRT80, IL36RN, PMEPA1, EMC8, ORC6, SPAG5, KNTC1, ADAM17, BZW1, WDR62, HOXC6, CTSV, PRKRA, RFC5, NUSAP1, KIF14, MPHOSPH6, HOXA10, PLAUR, ECD, TOR4A, LY6D, MRPL3, ATG16L1, ACTN4, SNRPA1, TOP2A, FA2H, ALPG, FOXQ1, HNRNPU, ACTL6A, HNRNPA3, ATL2, KIF11, PELI1, ARPC2, PTPN12, PSMD7, TMCC1, BAZ1A, FOXL1, TAF1A, TIPRL, CCND1, CDK1, ABITRAM, ABCA12, CHMP2B, PAWR, KLK7, DEPDC1B, CBFB, NIFK, UNC13D, SAMD9, CDH3, H2BC11, MEMO1, IL1A, C1GALT1, SSH3, MTX2, SLC20A1, SLC7A5, NTF4, ZNF860, ASAP2, KRT18, MX2, THUMPD2, OAS3, TMCO1, OTX1, CENPF, ZC3H8, DESI1, CDCA8, PRODH, DUSP6, DARS2, MOB4, WNT10A, PGM2, HEATR1, CDK6, ACTR2, RIT1, EPHX4, XRCC5, RASAL2, ZIC2, EIPR1, KISS1, RTKN, MACC1, ERO1A, CNIH4, ITGB4, CENPA, MTFR2, KNSTRN, GARIN2, STIL, ATIC, LAD1, SET, YWHAZ, TMEM87B, TMEM185B, CCNYL1
